Source: Rummagene, which extracts columns of genes from supplementary tables. Genes are given as human symbols even where the study used another organism, and not in the table's order.

Genes (57): ABCG8 ACR BAG5 CCL24 CDC42 CHEK1 CIMAP1B CLDN7 CLEC6A CXCL6 EIF4E2 ELAVL2 ERFE ERGIC1 FBL G3BP1 GGT6 HDAC10 HERC5 HNRNPH2 ICAM1 IFT25 IFT74 JAK2 KCNJ9 KDM5B L2HGDH LIN54 MBNL1 MED8 MRPS12 MSMB NFIX NKX2-5 NSUN4 OR10S1 PDCD6 PDZD7 PPBP PRR5L PRR7 PTPRN RASGRP3 RND3 RNGTT SESN3 SGCB SH3PXD2A SHFL SLC27A4 SLIT3 SPHK2 SPN SPTAN1 TSHB ZFHX2 ZNF397
Column: EMS117977-supplement-Supplementary_Data2.xlsx-6235_preselected_GeneSets-Unnamed_774
Caption: run the final BubbleMap analysis, we used a total of 24 selected gene sets (**Supplementary Data 2**)

Genes (60): ADCY6 AREG ARF6 CAMK2D CDC42SE1 CFP CPQ CSDE1 CXCL8 CYB5R1 D2HGDH DBNDD2 DPH2 DPYS DRC12 EPHA3 FASTK FOXRED2 FZD2 GAS6 GNLY HRAS IFNA10 IGL IL1RAPL1 ILRUN IRF9 KCNH2 KLK2 KRT26 LSM1 MEAK7 MFAP4 MTMR10 NDUFS1 NHERF1 NOS3 NSUN3 PDE4A PM20D1 POLR2H PPP1R9B PRLH PTGS2 RARS2 RASGRP4 RGS6 RPL18 RPS6KC1 RSRC1 SLC25A23 SQSTM1 SRSF3 TCERG1 TMEM203 TSHR TUBB UBE2R2 UBQLN1 VNN1
Column: EMS117977-supplement-Supplementary_Data2.xlsx-6235_preselected_GeneSets-Unnamed_775
Caption: run the final BubbleMap analysis, we used a total of 24 selected gene sets (**Supplementary Data 2**)

Genes (60): ADAM17 AK7 APOBEC3F BTC C5 CACNB3 CCR2 CD2BP2 CD34 CD79A CDK5 CDS2 CLPTM1 COTL1 CRHBP CXCL9 DENND6A EIF1AD ELAVL3 GTF3C5 HLA-E IL15 IL7R LAP3 LPO MAPRE3 MOSPD1 MPLKIP MTERF4 NCF2 NDC1 NPAS3 NPC1 OGG1 OR5AP2 PARP2 PAX6 PFKFB1 POLR2F PTPRN RAPGEFL1 RASL12 RECQL4 S100A16 SAAL1 SCFD2 SLC25A19 SLC44A1 SMC4 STX1A TACSTD2 TBCE TIMM23 TMED8 TSPAN16 UTP18 YIPF1 ZBTB17 ZEB2 ZG16
Column: EMS117977-supplement-Supplementary_Data2.xlsx-6235_preselected_GeneSets-Unnamed_776
Caption: run the final BubbleMap analysis, we used a total of 24 selected gene sets (**Supplementary Data 2**)

Genes (59): ACOT9 ADAM12 ALOXE3 ALS2CL ANKMY2 ANKRD27 AP3M1 B4GALT2 CCL21 CLCA4 CR1 CYP2A6 CYP4F2 DHH DNAAF1 EFNA2 FCN2 FGB HAL HBP1 HID1 HSBP1 HSPE1 KNG1 KRT27 KRT32 LIPG M6PR NDN NDNF NETO2 NOPCHAP1 OR52N5 PDZD11 PFDN4 PLAG1 PLSCR1 PPP2R5C PTH RASSF6 SESN2 SHANK2 SLC61A1 SMURF1 SNRPD2 SQSTM1 STARD10 STK10 SWSAP1 TAOK3 TIMP3 TMEM120A TMEM33 TNIP3 TOMM22 TWIST1 WLS ZBTB7A ZMYND10
Column: EMS117977-supplement-Supplementary_Data2.xlsx-6235_preselected_GeneSets-Unnamed_777
Caption: run the final BubbleMap analysis, we used a total of 24 selected gene sets (**Supplementary Data 2**)

Genes (58): ACTN2 AQP1 ARFGEF3 ATP1A2 ATRAID AVP BCAS3 C11orf24 C1QTNF4 C3orf18 C5AR1 CDC20 CDK5 CHSY1 CORO1C COX7A2L CPLX2 CXCL8 CYCS DDIT3 EBI3 FXR2 GDF3 HEBP2 HMGA1 HRH3 HSD3B7 HYKK IDNK ITSN1 KIAA0319L KIAA1549L KRT28 KRT35 KRT8 MOSPD2 MRPS23 MTOR MZB1 NCR2 OR8B12 PIAS2 POF1B POM121 PPP4R3B PRELID1 PRODH2 RASGRP2 RBP4 SCOC SDF2 SLC27A2 TNIP2 TREX2 TXNIP WDR11 ZFYVE21 ZNF491
Column: EMS117977-supplement-Supplementary_Data2.xlsx-6235_preselected_GeneSets-Unnamed_778
Caption: run the final BubbleMap analysis, we used a total of 24 selected gene sets (**Supplementary Data 2**)

Genes (58): ANKHD1-EIF4EBP3 ANXA3 APOBEC3G ATP1B1 BIRC3 CA13 CD244 CMSS1 CUL1 CYP26B1 DIO2 DRC9 DTNA EDA EIF3M ELOC EPN1 FYN GCA GCDH GJA1 GLUL GPAA1 GPR161 HSD17B1 HSPA5 IDH1 KIF26B KLHL1 MAN2C1 MRFAP1 MYMK NUP93 OPN1MW2 OVOL1 PKP2 PLEC PROM1 REL ROMO1 SCLY SECTM1 SNX6 SPHK1 SUFU TBATA TKFC TNPO2 TRAPPC10 TREX1 TRPV3 TTC17 VASP VIP WDR35 YPEL1 ZC3H12C ZSWIM4
Column: EMS117977-supplement-Supplementary_Data2.xlsx-6235_preselected_GeneSets-Unnamed_779
Caption: run the final BubbleMap analysis, we used a total of 24 selected gene sets (**Supplementary Data 2**)

Genes (58): AHNAK ATP6V1E1 ATP7B B3GALNT2 B4GALT6 BMP2 CARTPT CCL15 CGAS CIMIP2A CLN3 COQ8A COX8A CRTAP CTSH CXCL12 DEFB4A DYRK3 EGF EN1 FFAR4 FHL1 GAP43 GLMP GSTM3 HES5 HOOK2 IKZF2 KDM5A KIF7 LOXL4 MAP3K13 MFF MSI1 NANOS3 NDUFB5 NME3 NUP37 NXF1 OR10H1 OSBPL9 PIK3C3 POLR2B PSMC1 PURA RDH5 REM1 RUNDC1 SLC6A12 SNRPC TBL1X TBXAS1 TNK2 USP2 VPS28 WASF2 XCL1 YIPF7
Column: EMS117977-supplement-Supplementary_Data2.xlsx-6235_preselected_GeneSets-Unnamed_780
Caption: run the final BubbleMap analysis, we used a total of 24 selected gene sets (**Supplementary Data 2**)

Genes (58): ACYP2 ARPC2 CAB39 CAB39L CCDC138 COA1 COX7C CRY2 CXCL12 DAB2IP DEF6 DNAJC7 EGFL6 ELK1 ETS1 EVA1B GPD1 GTF3C4 IKZF2 IKZF3 IL38 ISG15 ISOC2 KRT16 LGALS9 MAD2L1BP MEIS2 MYOT NDUFC2-KCTD14 NFATC2 NPEPL1 OR4F29 PCYT1B POLR2A PSMD10 PTGER4 PTGR2 PTN PYGM RAPGEF3 RETN RLN3 SCO2 SDHD SERPINA10 SLC25A30 SMAD1 SNX5 SSTR1 TBCCD1 TBX4 TIFAB TMEM170A TNPO3 UBIAD1 UTP11 VPS26B ZBTB9
Column: EMS117977-supplement-Supplementary_Data2.xlsx-6235_preselected_GeneSets-Unnamed_781
Caption: run the final BubbleMap analysis, we used a total of 24 selected gene sets (**Supplementary Data 2**)

Genes (56): ACOX3 AKIP1 ALAD AP1M2 ARMH1 ATP13A4 CIC CST9 EBI3 EGFL7 ELF4 FHL3 GGCT GLI3 GLUD2 GNGT1 GPR183 GRIN2B GSTO1 HMGB3 HOMER2 IGF2 IL27RA IPO7 KIF27 KRT34 LIN7A MAPK1IP1L MED7 NAA60 NDUFAF3 NDUFS8 NIBAN1 NRARP OXER1 P2RY6 PPT1 RAB42 RGS11 RILP SLC25A2 SMAD6 SPOUT1 SPRED2 SUSD4 TBL1Y TMED4 TMEM258 TMPRSS3 TNFRSF19 TOR1B TRAF4 TREM2 TRIM27 UMPS UXT
Column: EMS117977-supplement-Supplementary_Data2.xlsx-6235_preselected_GeneSets-Unnamed_782
Caption: run the final BubbleMap analysis, we used a total of 24 selected gene sets (**Supplementary Data 2**)

Genes (55): ACKR3 ADCY3 ALKBH7 ARPC5L ATP5ME ATP5PF BMP8A C3 C3AR1 C5AR1 CACTIN CADM1 CAMK2B CBR1 CDH22 CEP350 CFTR CHRNA7 CLEC18C CR2 CUL7 CYTH1 EGFL8 EIF3CL FIS1 FKBP1A GASK1B HK2 KCNH4 LYSMD2 MAPK10 MKKS MYO1B NFE2L2 NPTX1 OR10A6 PAM PDAP1 PDE5A PLAAT1 POLR1G PTPN1 PYM1 RGS12 SCD SLAIN1 SLC4A3 STAR SUMO4 TAS2R39 TBPL1 TNS4 TRH VAMP2 ZFYVE21
Column: EMS117977-supplement-Supplementary_Data2.xlsx-6235_preselected_GeneSets-Unnamed_783
Caption: run the final BubbleMap analysis, we used a total of 24 selected gene sets (**Supplementary Data 2**)

Genes (54): AFF3 AP4E1 ARL4C CBR4 CCDC91 CHD5 CHGA CKB CLDN15 CRHR2 CYB561 DAP3 DEFB106B EN1 EPGN GPI GRIN2D HSPB2 IGF2R IL1R1 KCND3 LALBA MAG MED27 MFNG MKRN2 MREG MRPL40 MRS2 MSI2 MTUS2 NOTCH1 NPR1 OR8D4 P2RY12 PCTP PML RBFOX1 RHPN1 RTKN SET SMAD3 SRM SULF2 SUMO2 SUV39H1 TAB1 TEKTL1 TGFB2 TMBIM6 TMEM60 TNF TSPOAP1 TTLL9
Column: EMS117977-supplement-Supplementary_Data2.xlsx-6235_preselected_GeneSets-Unnamed_784
Caption: run the final BubbleMap analysis, we used a total of 24 selected gene sets (**Supplementary Data 2**)

Genes (55): ACSM4 ARRB2 ATP9B BAIAP2 BDKRB2 BMP2K CAPN12 CATSPER1 CD14 CD38 CHKA CKAP2 CUX1 CYLD EN2 EPO FAM20A GNA14 GNRHR GPRIN3 HACD3 IFIT1 IST1 LCK MRPL14 MYH2 NEUROD1 NUP62CL OR10H3 PARS2 PIK3R5 PTEN RAB2A RANGRF RB1CC1 RFTN1 RHOF RIC3 RRP15 SERPINE1 SH3BGRL2 SLC12A5 SLC36A1 SNX21 SPACA3 SPON2 TAF5L TCHP TMEM131L TRPV4 UQCRC2 USP5 UXT ZER1 ZG16
Column: EMS117977-supplement-Supplementary_Data2.xlsx-6235_preselected_GeneSets-Unnamed_785
Caption: run the final BubbleMap analysis, we used a total of 24 selected gene sets (**Supplementary Data 2**)

Genes (54): ADGRE3 AGO2 C2CD4A CA9 CELA3A CMKLR1 COL1A1 COQ6 COX7B2 ECM2 EGR2 EREG EZR FNDC5 FOXP3 GPANK1 HAND2 HBP1 IFIT1 IFNA4 ITGA11 KANK1 KARS1 KHSRP LDLRAD3 LSP1 MAPK11 MRPL17 NF2 NLN NOS1AP NR1D1 NUDT21 OR10H5 OR5B3 PCSK2 PURG RIMKLA RPAIN SERTAD2 SFRP4 SLC17A3 SLC6A14 SNTB2 STAT1 TANC1 TMF1 TMSB4X TXLNG UBAP1 UGT2B28 UNC5B VAPB ZDHHC8
Column: EMS117977-supplement-Supplementary_Data2.xlsx-6235_preselected_GeneSets-Unnamed_786
Caption: run the final BubbleMap analysis, we used a total of 24 selected gene sets (**Supplementary Data 2**)

Genes (52): AATF ACTL6B AGXT2 AHR BAG6 BRCA2 CCL25 CCT2 CCT4 CHMP1A CIB2 CSRP3 DARS2 DNAJC14 DOK1 EVI5L FASLG FLCN G3BP1 GAL GATA4 GRM8 GUSB HADHB HLA-DQA2 IGFBPL1 INA KCNA1 KMT2A MT3 NEUROG1 OXT PARPBP PATL1 PBX1 PLSCR3 PON1 PPP1R3C PSMD1 PTP4A2 RADIL RASSF2 RIN2 SERINC3 SLC2A9 SNCB SUN2 THRA TICAM1 TRIM22 UCN2 VAMP7
Column: EMS117977-supplement-Supplementary_Data2.xlsx-6235_preselected_GeneSets-Unnamed_787
Caption: run the final BubbleMap analysis, we used a total of 24 selected gene sets (**Supplementary Data 2**)

Genes (54): ADGRE3 APP ARHGAP39 ASPNAT ATP6V1E1 B3GALT6 BCKDK CHRM1 CLIP1 CPT1C CR2 CYGB DDIT4L DHODH F2RL3 FASTKD2 FGF1 FGF22 GPAM H2AC13 H3C3 HLA-G HPSE2 IL18R1 JAZF1 KLRD1 KRT8 LCP1 MTCH1 MYO1A MYRIP NET1 NEUROD6 NMNAT1 NOX1 NR1D1 NR1H3 OSER1 PACS1 PIK3CG PROK2 PSMA7 PTPN12 RND1 RPL23A SEMA7A SFRP1 SLC11A2 STAC TLR8 TPT1 TRIP13 UPF2 XRCC6
Column: EMS117977-supplement-Supplementary_Data2.xlsx-6235_preselected_GeneSets-Unnamed_788
Caption: run the final BubbleMap analysis, we used a total of 24 selected gene sets (**Supplementary Data 2**)

Genes (53): ANKLE1 ATP1B3 BCAS3 C14orf119 C4BPA CALCA CAT CHSY3 CIRSR CKB CLEC4A CSF2 CTHRC1 DDX39A DEPTOR EHD1 FGF10 GFRA1 GJA1 GRHPR IL6ST LYZ MYH3 NDUFB10 NEUROG2 NFAM1 NFE2L2 NOS1 NPY5R NQO1 OXER1 PLA2G4A PLAU PNMA2 PPARGC1A PPP1R3G PTK2B PYM1 RAD23A RNF150 ROCK2 SEC23A SEMA3C SHH SLC37A2 SLC44A1 STX4 TMOD3 TPCN1 UHRF1 VIP VPS41 ZFYVE16
Column: EMS117977-supplement-Supplementary_Data2.xlsx-6235_preselected_GeneSets-Unnamed_789
Caption: run the final BubbleMap analysis, we used a total of 24 selected gene sets (**Supplementary Data 2**)

Genes (55): ABCC8 ASB13 ATP4B B3GNT3 BCAS4 CAPNS1 CD163L1 CGAS CHRNE COL6A3 CYTH3 DDAH1 DEFB134 DLD ESD FGF11 GABRB1 GALNT2 GGA2 GPAM H2AC12 HCN4 ING2 KIF22 KYAT1 MAP7 MYH4 NAXD NEUROG3 NLRP3 NOS2 OR4F15 P2RX7 P2RY1 PDE5A PDZD2 POMT2 PORCN RGS14 RNF186 RPL10A RPS15A SCAF8 SH3YL1 SP7 SSB SUSD4 TEX26 TMEM106B TMEM70 TNNI1 TUBGCP4 U2AF2 VAV1 WNT4
Column: EMS117977-supplement-Supplementary_Data2.xlsx-6235_preselected_GeneSets-Unnamed_790
Caption: run the final BubbleMap analysis, we used a total of 24 selected gene sets (**Supplementary Data 2**)

Genes (55): ACADM AGAP2 ATP1B1 B9D1 BCO1 CACNA2D2 CALM1 CALM2 CATSPER4 CEP290 CLEC18A CLEC7A CLRN1 CR1 DCAF1 DCAF10 DLG2 FARP2 FGF12 FUNDC2 FXR2 GABRE GRIN2D GRK5 HIGD1A HLA-C KCNC3 LPAR1 MAFB MAP3K2 NEFH NKX6-1 NPY2R PAPSS1 PPARGC1A PSME4 PUM1 REX1BD RFWD3 RNF39 RPS6KB2 SCFD2 SLC16A13 SP8 SYT3 TELO2 THBS3 TIMM17B TXNDC12 VIP WDR13 WFS1 YTHDC1 ZNF503 ZRANB3
Column: EMS117977-supplement-Supplementary_Data2.xlsx-6235_preselected_GeneSets-Unnamed_791
Caption: run the final BubbleMap analysis, we used a total of 24 selected gene sets (**Supplementary Data 2**)

Genes (55): ANKRD13B APOBEC3F BEST3 BEX3 CD300LF CLDN7 CPT1A CRIPTO DCK DDX31 DIS3L DNMT1 DOCK3 FGF13 FZD9 GJB1 GMNN HEMK1 IMP3 IPO11 ITPR2 KLHL4 KRR1 KRT19 MAGEL2 MAPK11 MAPK4 MPO NDUFAF5 NEDD4L NFIA NR5A2 OCIAD1 OR6K6 PSMA6 PSMD11 PSME1 RAB11B RAD1 RNF34 RNF43 RPS6KL1 SLC22A6 SLC25A51 SNCG SNPH SYT6 TJP1 TMTC4 TNS3 TOB1 VIPR1 VPS13C ZBED8L ZNF430
Column: EMS117977-supplement-Supplementary_Data2.xlsx-6235_preselected_GeneSets-Unnamed_792
Caption: run the final BubbleMap analysis, we used a total of 24 selected gene sets (**Supplementary Data 2**)

Genes (55): ACP7 ADCY7 ANKRD49 AP1G2 AP1M1 AZIN1 BACE2 COL4A2 COX14 CTSE DCTN2 DDX10 DDX31 EIF4EBP2 ELANE FBXO34 FGF14 FNIP2 FUCA2 FYN GBE1 GPAT4 GPR101 HIP1R HMGB1 IPO11 NAALADL2 NDC1 NDUFA3 NFIB PEX7 PLA2G3 PRKAR2A RAB11A RAP1A RICTOR RIPK1 RNF220 ROR1 SELE SHISA4 SIPA1 SIRAL1 ST8SIA1 THRA TNIP2 TULP2 UQCR11 VEGFA VIPR2 VNN1 VPS4A WNT11 WTIP ZIC4
Column: EMS117977-supplement-Supplementary_Data2.xlsx-6235_preselected_GeneSets-Unnamed_793
Caption: run the final BubbleMap analysis, we used a total of 24 selected gene sets (**Supplementary Data 2**)

Genes (55): ANXA1 ATP5MJ ATP7B BCL2L11 CAMK2G CANT1 CDH5 CDKN2B CLEC4C CLN5 COQ9 CX3CR1 CYTH3 DAGLA DDAH2 DEFB103A DEFB105A EXOSC9 FGF16 FXYD1 HDAC10 LHFPL6 LRP8 LTBR MAPK10 MICAL2 MRGPRX1 MSH5 ORM2 OSBPL6 PACS1 PRKACA PRPF31 PTPRZ1 RBSN RTL5 RYR1 SERTM1 SFRP1 SIGLEC14 SLC35G1 SRD5A3 TCEA2 TCF7L2 TFE3 THYN1 TLR7 TPM1 TRPC3 TRPT1 TSEN2 UBE4B WASF1 WNK2 ZNRF2
Column: EMS117977-supplement-Supplementary_Data2.xlsx-6235_preselected_GeneSets-Unnamed_794
Caption: run the final BubbleMap analysis, we used a total of 24 selected gene sets (**Supplementary Data 2**)

Genes (53): ALAD ALDH3A1 ALKBH4 ARPC5 ASGR1 CCL24 CDH8 CISH COXFA4 DNM2 E2F4 FCGR3B FFAR3 FGF14 FGF17 GZMM HMBS HOOK2 ILF3 IPO13 KCNJ2 LLPH MFF MMP2 MTX3 NKX6-2 NOL6 NR1I3 OAS3 OR2T1 PDE6B PDXDC1 PEX5 PPP2R5E RAC1 RASA1 RBM39 RTN1 SFRP4 SLC26A4 SLC32A1 STK11 STXBP3 TBC1D17 TCEA1 TMEM14C TMEM258 TRIM32 VCAN VPS26C WFS1 WNT1 ZMAT3
Column: EMS117977-supplement-Supplementary_Data2.xlsx-6235_preselected_GeneSets-Unnamed_795
Caption: run the final BubbleMap analysis, we used a total of 24 selected gene sets (**Supplementary Data 2**)

Genes (54): ADORA2A ASPH BDNF BMPER BUB1B CACNA1I CAPNS2 CD207 CD8B CHID1 CLEC6A CTNNA1 CTNNAL1 CTPS2 CYP27A1 DDB1 DUSP10 EARS2 FAM110A FAM110B FCGR2A FGF18 FZD7 GABRG1 HAPLN1 JAZF1 KAT5 KIAA1191 KPNA1 LGALS14 MC3R MITF MRPL15 MRPL30 MSRA MYOM3 PDE2A PMP22 PRM3 PSMD11 RIPOR2 RYR3 SFPQ SGK1 SKAP2 SPAG8 STARD13 STC1 SYK TNFRSF21 TOMM40L UPK1A WNT2 XPO7
Column: EMS117977-supplement-Supplementary_Data2.xlsx-6235_preselected_GeneSets-Unnamed_796
Caption: run the final BubbleMap analysis, we used a total of 24 selected gene sets (**Supplementary Data 2**)

Genes (51): ADRB2 AJAP1 ANKZF1 ARMCX3 ATP1A3 AZGP1 BAX BPIFA1 CAPN5 CARNMT1 CCR7 CD86 CFD CPB1 DMBT1 ERRFI1 ESRRA FGF19 GCDH MAPK8 NFU1 NSMF NUP62 OR6V1 PLA2G1B PPCS PRDM12 PRKAA1 RAF1 RBFOX1 RIDA RNF39 S100A4 SAMD8 SLITRK2 SNX4 SPTLC2 STARD3NL STX1A TIMM44 TOR2A TRIM27 UNC13B USP6 VAMP5 WASF2 WDR49 WDR83OS WNT3 ZBTB32 ZBTB7A
Column: EMS117977-supplement-Supplementary_Data2.xlsx-6235_preselected_GeneSets-Unnamed_797
Caption: run the final BubbleMap analysis, we used a total of 24 selected gene sets (**Supplementary Data 2**)

Genes (51): AADAT ADRA2A ANXA1 AP1S1 ARHGDIA ASIC3 C5AR1 CCL5 CD200R1 CDK5R1 EGF EPM2A EXTL2 FGF10 FGF14 FGF2 FOXN3 ITPR3 KIF4A KRT25 LARS1 MARCHF5 MMP13 MRPL22 MUC5B NEIL2 NES NEUROD6 NOXO1 OPRL1 OR10J5 PGK1 PROSER3 PWP2 RAF1 RAPGEF6 RDH5 SALL2 SEC24B SKAP1 SLC25A37 SNX30 SPG7 SWAP70 TAT TCF3 TEAD4 TRAPPC9 TRIM41 WBP4 WNT5A
Column: EMS117977-supplement-Supplementary_Data2.xlsx-6235_preselected_GeneSets-Unnamed_798
Caption: run the final BubbleMap analysis, we used a total of 24 selected gene sets (**Supplementary Data 2**)

Genes (52): AAK1 AMPD1 BACH1 BMP5 BMP6 BPNT2 C19orf47 C1QTNF6 CAMKK1 CCDC181 CD302 CHAF1B CRAT DCTPP1 DHRS3 EFEMP1 EXOC5 FAM3A FGF12 FGF20 FOXP3 H2AZ1 HLA-F HTR1B KCTD12 MAP1A NDST3 NDUFA9 NEB NEUROD1 OPRK1 PAM PAX2 PPP2R3A RBBP8 RSPH14 SAMD13 SCGB1A1 SCPEP1 SLC11A1 SLC67A2 SNX4 SPATA25 TBCK TNXB TP73 TRAP1 TRPM1 WNT6 XPO4 YIPF2 ZNF568
Column: EMS117977-supplement-Supplementary_Data2.xlsx-6235_preselected_GeneSets-Unnamed_799
Caption: run the final BubbleMap analysis, we used a total of 24 selected gene sets (**Supplementary Data 2**)

Genes (52): APPL1 ATG3 ATP5F1C BDNF BEX3 BLVRA BTG3 C1QA CALM3 CAPZA3 CATSPERG CFAP206 CHRM2 COPS6 CYP4F12 DDX47 DEFB114 DUS3L DYRK2 EIF1 ELAVL2 FGF21 HSPB8 IFFO2 IKBIP KLRK1 KYNU MANF MYH7 NLRP2 NME4 PLXNA1 POLD2 PRCP PSMD9 RAD51 RBM14 RTL8C SARM1 SCUBE1 SLC18A2 SLC25A27 STK25 STS TJP1 TRAP1 TREML4 TSSK6 VCAN WNT7A ZNF133 ZNF668
Column: EMS117977-supplement-Supplementary_Data2.xlsx-6235_preselected_GeneSets-Unnamed_800
Caption: run the final BubbleMap analysis, we used a total of 24 selected gene sets (**Supplementary Data 2**)

Genes (51): ABCC5 ACOD1 ANXA1 ARHGDIG B3GAT1 BCL11A CACNB2 CCDC85B CCL20 CD40 CDC42 CHD2 CHRNA7 COL19A1 DRD5 DUSP21 EIF4A3 ENTHD1 EPGN F13A1 FGF22 GRIA1 HCAR2 HSD17B1 JAG1 KLHL1 LANCL1 LGALS7 LMCD1 MAP3K5 MITF MPHOSPH8 MYDGF NEUROD4 NID2 OTUD5 PABPC5 PPIB RGN RND1 SASH1 SLC34A1 SLFNL1 SNX27 SULT1B1 TACR3 TSC22D3 UGGT1 VCPKMT WDR93 WNT7B
Column: EMS117977-supplement-Supplementary_Data2.xlsx-6235_preselected_GeneSets-Unnamed_801
Caption: run the final BubbleMap analysis, we used a total of 24 selected gene sets (**Supplementary Data 2**)

Genes (53): ADAMTS2 AKT1S1 AMT ATP12A BCL2L2 CCN1 CXCL1 DGKZ DRP2 EBPL EEIG1 EGLN2 ELAVL3 EPX FAM135B FGF23 HIBADH HSPA1A IMPDH2 KCNN4 KIF21A LPXN LUC7L MASP2 MBD3 MICOS13 MNX1 NFU1 NOA1 NOD1 NOS3 NPRL2 NT5DC2 OR8U1 PAFAH1B1 PITX3 PLEKHG2 PPP1CC PRDX4 PSMD7 RAB7A RAN RBFOX2 RBP4 SBF2 SNX21 SPMIP3 UBAC2 UBXN4 WNT8B YPEL3 ZNF710 ZNRF3
Column: EMS117977-supplement-Supplementary_Data2.xlsx-6235_preselected_GeneSets-Unnamed_802
Caption: run the final BubbleMap analysis, we used a total of 24 selected gene sets (**Supplementary Data 2**)

Genes (53): ADAM11 ANKRD10 ANKRD6 ARMC2 BID C1orf122 C8orf76 CFAP44 CXCL13 DCX DDX49 DHRSX DPYSL2 ELAVL4 EP300 FABP1 FAF1 FGB FGF3 FOXD4 FOXO3 GUCA1B H2BC12 HOXC6 IL4 LGALS13 MFN1 MIA3 MMP25 MORN2 NAGPA NECAB3 PCBD1 PI3 PLAUR PLXNA2 RBFOX1 RDX RPL15 S1PR4 SCEL SCIMP SGK3 SLC35F3 SNORC TOR1AIP1 TXNDC5 UBLCP1 UTS2R WNT10B YKT6 ZIC3 ZNF207
Column: EMS117977-supplement-Supplementary_Data2.xlsx-6235_preselected_GeneSets-Unnamed_803
Caption: run the final BubbleMap analysis, we used a total of 24 selected gene sets (**Supplementary Data 2**)

Genes (52): ADRA2A AFF4 ANKRD13D ASTN1 ATG3 ATP8A2 BCL7C BMPR1A CHAD CNTRL CPT1A CYP2A13 DRD3 EIF2B5 FGF4 GJA8 GPC4 IKBKG IL12B KCNQ4 KLK12 KMT2E LYPLA1 MMP28 MOS NDUFAF3 NEUROD1 NEUROD6 OPRK1 PTPN11 PTPRF RDH11 RNMT SCIN SELP SLC25A48 SLC35B3 SLC5A6 SLC6A8 STXBP1 SYNE3 SYVN1 TEX10 TMEM176A TMEM184A UGGT2 UMOD VAMP1 WBP1L WNK1 WNT11 ZBTB1
Column: EMS117977-supplement-Supplementary_Data2.xlsx-6235_preselected_GeneSets-Unnamed_804
Caption: run the final BubbleMap analysis, we used a total of 24 selected gene sets (**Supplementary Data 2**)

Genes (50): ACAT1 ADRB1 AK2 ASH2L ATP6V1C2 BEGAIN BPGM C3AR1 CALM3 CEACAM6 CHRNA1 COQ10B DAAM2 DENND5B DHRS7 FGF5 FOXF1 GLI2 GPC5 GPR162 HOXC8 HSPA4L HTRA1 IFNK ITCH MORF4L2 MTHFS NECTIN1 PMAIP1 POLR3B PPP1R9A RGN RNF183 RPL6 RPN2 RRAGD S100A13 SCN4B SH3D19 SIDT1 SLC12A6 SLC2A4 SLC2A9 STING1 STOM STX5 TMEM117 TOB2 WNT2B ZNF513
Column: EMS117977-supplement-Supplementary_Data2.xlsx-6235_preselected_GeneSets-Unnamed_805
Caption: run the final BubbleMap analysis, we used a total of 24 selected gene sets (**Supplementary Data 2**)

Genes (53): ADORA1 ALDOB ANXA5 ARF1 ARL2 CD4 CD79A CDCA7 CEACAM3 CLC CNP CPEB1 CST6 CTSG CXCR2 CYP2J2 DNAJC14 ENPP4 F13B FBXW9 FGF6 FLT1 GDF15 GLS2 HFE IQCH KIDINS220 MMP25 MNAT1 MRGPRF NAMPT NEUROD6 NT5DC2 NUDT5 P2RY2 PCYT1A POLR3D PPHLN1 PRR13 RARG SCNN1G SEMG1 SLC1A1 SLC7A2 SOWAHA SPEF2 SPINK7 TBC1D17 TNF TOB1 TRIM2 WNT9A ZNF681
Column: EMS117977-supplement-Supplementary_Data2.xlsx-6235_preselected_GeneSets-Unnamed_806
Caption: run the final BubbleMap analysis, we used a total of 24 selected gene sets (**Supplementary Data 2**)

Genes (49): ACTB B2M BCL2L11 CALM1 CAV1 CCL2 CCR3 CD79A CHST14 CTNNBIP1 DISC1 DNMT1 ENDOG EPHB4 FGF12 FGF7 FGFR4 GNG13 GSTM3 IL17B KRT33B LPIN3 MAFF MAS1 MDH1 MINDY1 MTFP1 NCKAP1L OTC PF4 PLA2G4C RGL1 RPS6KA3 SLAMF7 SLC2A3 SLFN11 SNRPD1 SNX2 STC2 TBCA TIAM1 TJAP1 TMEM39B TRAF7 UBQLN1 UQCRH WDR36 WNT9B ZFYVE9
Column: EMS117977-supplement-Supplementary_Data2.xlsx-6235_preselected_GeneSets-Unnamed_807
Caption: run the final BubbleMap analysis, we used a total of 24 selected gene sets (**Supplementary Data 2**)

Genes (51): ADRA1D AKR1B15 AKT1 ALDOC ANK3 ANOS1 AZU1 BATF BCAR3 BEST1 BNIP3 CALM1 CBX5 COQ10B CTSS CYFIP1 DES DHX16 EBF3 FGF8 FGFR1 GPR62 HOXC4 IFNA13 KCNQ1 KRT18 MAPK3 MAVS MTHFR NOCT PDCD10 PGLYRP2 PLEKHM1 POLH RAB9A RPS6KA4 SAMD1 SCN1A SCRN2 SEC61A1 SEMA3F SIK3 SLC25A6 SOX4 TGFBR2 TLR6 TMEM145 TMEM171 UNC13B XIAP YWHAB
Column: EMS117977-supplement-Supplementary_Data2.xlsx-6235_preselected_GeneSets-Unnamed_808
Caption: run the final BubbleMap analysis, we used a total of 24 selected gene sets (**Supplementary Data 2**)

Genes (53): ABCD3 ACAN ADCY8 APOBEC2 ATP6V1C2 CALN1 CCL13 CD93 CMC2 COPS9 CORO2B CXCR4 DDX42 DEFB116 DNAH11 DRAP1 ENOX2 FGF9 GLS2 GTF2A1 GUCY1A1 HTR3B IFNL3 IGBP1 INTS3 IRGC LAMP1 METTL1 NANOS1 PIP4P2 PLEKHS1 PPP1R13B PYROXD1 RASSF2 RLN3 S100A7 SEMA4A SESN3 SETBP1 SLC27A1 SLC4A1 SLC6A3 SUCLG2 TBC1D15 TMEM86A TMEM9 TNIK TRARG1 TRNP1 TXN2 VPS13C WDR62 ZNF200
Column: EMS117977-supplement-Supplementary_Data2.xlsx-6235_preselected_GeneSets-Unnamed_809
Caption: run the final BubbleMap analysis, we used a total of 24 selected gene sets (**Supplementary Data 2**)

Genes (52): ABCB4 ABTB3 ADCYAP1 AGPAT2 ANKRD28 AP1AR APOA5 ARL6 ASPA ATP6V0A4 CALCOCO2 CREB3 CYB5R3 DENR DTL EFNB1 EYS FGF14 FGFBP1 FZD5 GCH1 HES6 HEY1 HIBCH IKZF5 IL17D IPO5 LAMC3 LMOD1 LOX MC1R NCK2 NDUFA6 NDUFB11 NOX4 NPDC1 PCSK2 PLAU PPP1R21 PTAFR PTPN6 RANGAP1 SEMA4F SGK3 SLC29A4 TBC1D17 TENM1 TPD52L1 UBA1 XPR1 ZBTB17 ZNF221
Column: EMS117977-supplement-Supplementary_Data2.xlsx-6235_preselected_GeneSets-Unnamed_810
Caption: run the final BubbleMap analysis, we used a total of 24 selected gene sets (**Supplementary Data 2**)

Genes (50): ARHGDIG ARPC2 ATP1B3 BAD C4BPA CACNA1C CBLC CD8A CHRNB2 CNN1 DDIT4 DHPS EEIG2 EVI2A FGF10 FGF16 FGFBP2 GIGYF2 HIBCH HYAL3 INO80E KCTD17 KIFAP3 KRTAP11-1 MAPK8IP2 MEFV MINDY4 MTR NDUFB3 NR2F2 OR5H6 OR6P1 PANX1 PELI2 POLA1 PSAP RBBP8NL RGS11 SCAMP1 SLC22A5 SLC2A1 SLC30A1 SLC38A9 SNCA SRRM2 TBX19 TRIM58 TRIP4 WNK2 ZBTB5
Column: EMS117977-supplement-Supplementary_Data2.xlsx-6235_preselected_GeneSets-Unnamed_811
Caption: run the final BubbleMap analysis, we used a total of 24 selected gene sets (**Supplementary Data 2**)

Genes (52): ABCG5 ACP5 ADRB2 AHR AP4B1 ATAD1 BAD BLOC1S3 CAMKK2 CAPN10 CCDC81 CLDN17 CRB3 CYBA DHRS1 DKK2 ECT2 FAM110A FASTKD2 FGF10 FGFBP3 GBP5 GLRX HDAC7 HJV LASP1 MEA1 MKRN3 NUDT11 OR5H2 OSCP1 P3H3 P4HA1 PCGF1 PIK3R4 PIK3R5 PLEKHN1 PODXL PPM1B PSMC6 PUM2 SATB2 SBNO2 SPACA9 SRRM1 STAP1 TCERG1L TEC TMEM125 TSEN54 UAP1 ZEB2
Column: EMS117977-supplement-Supplementary_Data2.xlsx-6235_preselected_GeneSets-Unnamed_812
Caption: run the final BubbleMap analysis, we used a total of 24 selected gene sets (**Supplementary Data 2**)

Genes (52): ACIN1 APOE ATP6V1H BTBD19 BTRC CA2 CCL2 COCH COX7C CRX CRYBG2 CTSV DOCK11 DYNLRB2 FBP1 FGF13 FGF17 FXN FZD1 GM2A GRM1 H2AC18 HMOX2 ITGB2 KRT222 LPCAT2 LUM MAP3K20 MAPK8IP2 MYO5A OR4K5 PAX8 PC PFKFB4 PLA2G6 SCD SCUBE3 SLIRP TAF6L TEK THBS1 TLR3 TM9SF3 TMEM38B TMEM63A TNFRSF18 TRIM9 TXNL1 UNC119 UNC79 VEGFD ZNF462
Column: EMS117977-supplement-Supplementary_Data2.xlsx-6235_preselected_GeneSets-Unnamed_813
Caption: run the final BubbleMap analysis, we used a total of 24 selected gene sets (**Supplementary Data 2**)

Genes (52): ADAM8 ADH5 ARPC1B ATCAY ATP6V0E1 ATP7B C8orf44-SGK3 CDO1 CFAP126 COL1A1 COQ8A CXCL11 DDIT4 DEFA6 DOK4 ELOC FGF12 FLG GAL3ST1 GTF2A2 HAX1 HES6 IRS4 KCNA7 KIAA1549L KMT2A MATR3 MICOS10 MSL3 NCF4 NECAP1 NOP56 NTF4 OR4D11 OR51G1 PAK1 PPP1R15A PPP1R3B RBM12 RPSA S100A9 SAA1 SOCS1 STX2 STXBP2 TAB3 TCIRG1 THUMPD3 TRIM63 USP3 WDR25 ZSWIM9
Column: EMS117977-supplement-Supplementary_Data2.xlsx-6235_preselected_GeneSets-Unnamed_814
Caption: run the final BubbleMap analysis, we used a total of 24 selected gene sets (**Supplementary Data 2**)

Genes (52): ABCB11 ACAP1 AP1S1 ATP6V1D ATP8B1 C15orf61 C1QB CACNB1 CALB1 CCR1 CGN CLOCK DCXR DPH3 DYNLT1 ENG FGB FLG2 GAS7 GNMT HEY2 HLA-DMB HSP90AB1 HTR2B IFIT1 IFNB1 LMAN2L MT1G MTCH2 NOC3L NR5A1 NTF3 NTN4 OR51B4 OXNAD1 PAK2 PITPNM2 PLAT PPP1R9B RAB32 RACK1 RANBP3 SCNN1A SIX4 SOCS1 SRPK3 SYNCRIP TRPV2 TTK USP2 VCPKMT ZNF114
Column: EMS117977-supplement-Supplementary_Data2.xlsx-6235_preselected_GeneSets-Unnamed_815
Caption: run the final BubbleMap analysis, we used a total of 24 selected gene sets (**Supplementary Data 2**)

Genes (52): ABCA8 ACAD9 AVPR2 BMAL1 CCDC12 CCN1 CD3E CD55 CRLF3 CRYM CTR9 DERL1 DRG2 EDNRA EIF2B1 FGD4 FLT3LG GAPVD1 ITPRID2 KLHL3 KRT76 MAP2K1 MAPK3 MORF4L2 MRPS24 NFIL3 NPTN NPY OPN1MW2 OR51B2 P2RX3 P2RX4 PDHX PHACTR4 POLR2K PRKACG PRODH PRSS23 RANBP1 SCAMP3 SHANK2 SPEG SRF SRP72 SSBP1 SYNGR4 TJP2 TRIM6 TYMP UQCRC1 YIPF1 ZNF521
Column: EMS117977-supplement-Supplementary_Data2.xlsx-6235_preselected_GeneSets-Unnamed_816
Caption: run the final BubbleMap analysis, we used a total of 24 selected gene sets (**Supplementary Data 2**)

Genes (52): ADAMTS2 ANKRD17 AP5S1 ARL17A ATP5PD AUP1 BDH1 BPIFA1 CALB2 CNGA3 DLG4 EGLN3 EHMT2 EMILIN3 EMP3 ENPP6 EREG ETFDH FAM20C FGF11 FGF4 FRZB H2AJ HSP90AB1 INPPL1 JAK3 KASH5 LDHAL6B MECP2 MIOX MPC1 MTMR1 NDUFS3 NR0B2 NUDCD3 OR52N1 OR5J2 PLAC8 RPL27A S100A14 S1PR3 SCAMP2 SDC2 SLC6A9 STK3 SULT4A1 TCIM TPPP3 TRADD TRIM15 VAMP3 ZNF552
Column: EMS117977-supplement-Supplementary_Data2.xlsx-6235_preselected_GeneSets-Unnamed_817
Caption: run the final BubbleMap analysis, we used a total of 24 selected gene sets (**Supplementary Data 2**)

Genes (52): ACADVL ADCY4 AP1G1 ATP5PD BAD CCL19 CCR10 CITED2 DCXR DENND5A DHFR DUOX1 FCRLB FGF13 FGF20 FOXN3 FST FUNDC1 GNS HERC5 IKZF2 IL17RD IL18 IL4I1 IL5RA IRGM KCNS1 LHX2 MAPK8 MMP26 MRPL46 MSI1 NCALD NOSIP OR4F5 OR5D18 PAFAH1B1 PCIF1 PFKFB3 PFN4 PPIF PPP1R9B RCN3 RERG SKP2 TOB2 UGT2B11 UPK3A VCAN WASHC2C WIPF1 WNK1
Column: EMS117977-supplement-Supplementary_Data2.xlsx-6235_preselected_GeneSets-Unnamed_818
Caption: run the final BubbleMap analysis, we used a total of 24 selected gene sets (**Supplementary Data 2**)

Genes (51): ACADVL BBS9 BCL10 BCR BECN1 CAMK1 CEBPB COX11 COX6A2 CTNNBIP1 CYRIB EBAG9 FGF12 FOXRED2 FSTL1 FSTL4 GCSAML HECTD4 HM13 HOXA11 ID2 IK KIR2DL4 KLK2 ME3 MEPE MLYCD MPRIP MRPS24 MUL1 MYOD1 NPPC NR5A1 OR2A4 PELI1 PIK3CD PLK4 SERPINB10 SFN SLC34A1 SNRPN STMN1 STOML1 TMEM179B TNMD TNNC1 TP73 TPT1 TRAF7 TUBB2A TYMS
Column: EMS117977-supplement-Supplementary_Data2.xlsx-6235_preselected_GeneSets-Unnamed_819
Caption: run the final BubbleMap analysis, we used a total of 24 selected gene sets (**Supplementary Data 2**)

Genes (50): ACIN1 ADIPOR1 AKAP12 ANKRD28 ANXA1 ARF4 ARL2BP B3GAT3 CD1B CD63 CHRM2 CLNS1A DMPK EEF2 FAM20A FAM81A FOXO3 FSTL3 G3BP1 GAL3ST1 GP2 GPR68 ICAM1 IFT54 KCND2 KCNK13 LIMK2 LRATD2 LY96 MANEAL MIGA1 MINDY2 MLF1 MNDA MTDH NEFL NRAS OR4K1 PANX1 PHYHIP PNPO POFUT4 PRKCD PTGES2 RAD18 SLC6A20 STOM TIMP2 TRAF3 TRERF1
Column: EMS117977-supplement-Supplementary_Data2.xlsx-6235_preselected_GeneSets-Unnamed_820
Caption: run the final BubbleMap analysis, we used a total of 24 selected gene sets (**Supplementary Data 2**)

Genes (50): ACTN2 AKAP10 ANPEP AP1G1 BAK1 BANK1 CA7 CALCA CALCR CHRDL1 CTSL CYBRD1 CYLD DDX28 DDX55 DOCK2 DPP6 EHD4 ERP29 GDF1 H2BC12 HOXC6 HRK IGF1R IGFBP7 ITPKB KMT2E MASP1 MATK MRAP2 MRPL42 MTARC1 MYL11 OTX1 PPP1CB PRKAG1 PSMC6 RACK1 S100A9 SIRT3 SLC14A1 SMAD6 SMURF1 SOCS4 SPIDR TMEM63C TNFSF4 TOMM20 USP36 WBP2NL
Column: EMS117977-supplement-Supplementary_Data2.xlsx-6235_preselected_GeneSets-Unnamed_821
Caption: run the final BubbleMap analysis, we used a total of 24 selected gene sets (**Supplementary Data 2**)

Genes (52): ABAT ABTB3 ACADVL AQP1 AQP5 ARID5A AURKA CACNG6 CALCB CD247 CDC42EP4 CDK1 CHM CRELD1 EAF1 FARSB FCER1A GDF10 GPBAR1 HBS1L HHATL HOXC8 ID2 IDNK IFNW1 IHO1 LIN54 MARCO MAVS MDFIC MSTO1 NOS3 NRF1 OR2K2 PMM1 PPIB PRG2 PTPRF RAB23 RAB31 RBM3 RYR2 SERPINB2 SH3KBP1 SKAP2 STARD5 STK3 TAGLN2 TERF2 TIMM50 TUBA4B TUFM
Column: EMS117977-supplement-Supplementary_Data2.xlsx-6235_preselected_GeneSets-Unnamed_822
Caption: run the final BubbleMap analysis, we used a total of 24 selected gene sets (**Supplementary Data 2**)

Genes (50): ACTR5 ACVR1B ARHGAP45 ARNT ATAD5 ATP13A2 ATP5MK BACH1 BASP1 BDKRB2 CATSPERG CCL2 CFI CIB1 CLDN22 COASY DNAJC5 EXTL2 FEZF2 FZD3 GDF11 GIP GMPPB GPC3 GSTM1 GYS2 HOXC4 IKZF3 IRS1 LIN7B NHERF1 NTN3 NUP93 OPA1 OR2A2 OTX2 PDLIM2 PLXNB2 PSMB11 SCARB1 SERPINB7 SLC25A41 SLC35F6 SLC39A10 SNCA SNPH TIMM8A TMEM102 TSC2 WNK4
Column: EMS117977-supplement-Supplementary_Data2.xlsx-6235_preselected_GeneSets-Unnamed_823
Caption: run the final BubbleMap analysis, we used a total of 24 selected gene sets (**Supplementary Data 2**)

Genes (51): ADM2 ATG7 ATP6V0A4 C6orf120 CAPG CD47 CPEB1 CPXM1 CXCL8 CYP26C1 DDX50 FAM216B GDF15 GRID2 HOXC5 HOXD9 HRAS IFI16 JUNB LILRA2 MDH1 MIXL1 MRPL39 MRPS18B MYOF NDUFV2 NEGR1 NEURL1 NLRC5 NR0B1 NUSAP1 OAS3 OR13C9 PIH1D1 PLEK PLPP3 POLR2F PPARG PTTG2 RACK1 RIMS4 RPS6KB1 RPS6KB2 SCNN1A SERPINB8 TPMT UQCR11 VPS33A XKRX YBX1 ZSCAN1
Column: EMS117977-supplement-Supplementary_Data2.xlsx-6235_preselected_GeneSets-Unnamed_824
Caption: run the final BubbleMap analysis, we used a total of 24 selected gene sets (**Supplementary Data 2**)

Genes (50): ACBD3 AFAP1L2 AGL ANO1 C8orf82 CALM1 CARD9 CCDC148 CD2AP CFHR5 COL22A1 COX10 CTR9 CXCL3 EHF FGF8 GDF2 GRIN2A HSP90B1 IL2 KANK1 KIR3DL3 KLF10 KYNU MARCO MBNL1 NDUFA3 NPC2 NRXN2 OGT OR10H3 PA2G4 PDCD2 PPP1CB PTP4A1 RAPGEF2 RRAD SCRG1 SERPINB9 SFN SLC2A2 SLITRK2 SYK TRAT1 TSPAN8 TSR3 UCHL5 VHL WBP11 WFDC3
Column: EMS117977-supplement-Supplementary_Data2.xlsx-6235_preselected_GeneSets-Unnamed_825
Caption: run the final BubbleMap analysis, we used a total of 24 selected gene sets (**Supplementary Data 2**)

Genes (51): ABCC4 ADGRB2 ALDH1A2 AQP3 ATP6V0D1 ATP6V1C1 BAD CCL26 CCNYL1 CDC37 CLDN11 CNIH3 DEFB105B DUOXA1 GDF3 GIPC2 GPRC5C H3C13 HBP1 IQGAP2 KCNK4 KIR2DL3 LZTS2 MAP4K5 MRPL33 NOL9 P2RY2 PKD2L2 PLET1 PPP1R35 PSMA5 PYCARD PYGM RFC3 RMI1 RNF103 RNF38 RXFP2 SACK1D SESTD1 SLC25A38 SLC25A51 SLC9A9 SMO THBD TIMCC TRPM1 UNC13A UNC93B1 WDR35 WNT10A
Column: EMS117977-supplement-Supplementary_Data2.xlsx-6235_preselected_GeneSets-Unnamed_826
Caption: run the final BubbleMap analysis, we used a total of 24 selected gene sets (**Supplementary Data 2**)

Paper: PMC7610367 (part 34 of 42)
